Paper: PMC10118782
Gene lists read by software from the paper's tables and supplementary files (Rummagene). Names were converted to human gene symbols, whatever the organism studied; row order is not kept.

Column: 2359-4292-aem-62-03-0352.nxml--Han_Chinese_2011
Caption: 11 loci, accounting for 17 SNPs, with a strong association risk for PCOS (41,42) (**Table 3**)  PCOSGWAS susceptibility gene markersERBB4FSHBRAD50THADAKRR1YAP1
Genes (9): INSR, TOX3, THADA, FSHR, DENND1A, AOPEP, LHCGR, HMGA2, YAP1

Column: 2359-4292-aem-62-03-0352.nxml--European_2_2015
Caption: 11 loci, accounting for 17 SNPs, with a strong association risk for PCOS (41,42) (**Table 3**)  PCOSGWAS susceptibility gene markersERBB4FSHBRAD50THADAKRR1YAP1
Genes (6): THADA, KRR1, ERBB4, FSHB, RAD50, YAP1
